Paper: PMC12507070
Gene lists read by software from the paper's tables and supplementary files (Rummagene). Names were converted to human gene symbols, whatever the organism studied; row order is not kept.

Column: APJCP-26-7-2277.nxml-Table_3-Biomarkers
Genes (8): ANKRD44, ARID1A, CDK12, EPHA5, MUC4, NCAPG, STAT3, YAP1
